Source: Rummagene, which extracts columns of genes from supplementary tables. Genes are given as human symbols even where the study used another organism, and not in the table's order.

Genes (167): CCL20, NIBAN3, CTLA4, GDF7, ZFY, CORO1A, POU2F2, EOMES, PRRX1, TCL1A, IL22RA2, SOCS1, CD72, USP9Y, P2RY8, RBM38, ITGAM, FCRL1, LY86, CD1C, IL21R, CD19, OR2I1, CLEC17A, CD83, CD8B2, CD28, ANKRD33B, FCER2, CAMSAP3, POU3F1, CXCR5, PLA2G2D, BTLA, GZMK, DCK, DOK3, ANKRD29, CD180, CD79B, TMEM131L, CCL21, RHOH, CXCL13, PAX5, ODAD3, CCR6, CR1, SNX22, HTR6, LTA, DAPP1, FCRL4, TNFRSF13C, PLEK, LAT2, LIMD2, KBTBD8, PAPLN, CSTA, KMO, SHISAL2A, KCNK12, PTPRC, RGS13, GKN2, CXCR4, EIF1AY, GP2, FAM167A, KDM5D, WSCD2, MS4A1, CCR4, IL24, PLEKHF2, LINGO3, TMEM154, GRK3, GAPT, UTY, UBAC1, CCDC71L, BTK, MUCL3, RCSD1, RPS4Y1, STAP1, HVCN1, ITIH3, CNR1, SWAP70, BIRC3, IRAG2, BASP1, FCRLA, CAMP, RUBCNL, SEC14L4, TREML1, SERPINB9, ZBED2, RFTN1, BANK1, GPR183, FADS3, JAK3, P2RX5, SNAPC1, GGA2, CD1E, TLR10, CNR2, CD53, BCL2A1, SIT1, RIPOR2, RGS1, MMP9, WDFY4, AFF2, AFF3, CCR7, TAGAP, FAM216B, CCL19, RASSF2, BACH2, IKZF1, BLK, LAPTM5, C3, PTGDS, TENM4, IL23A, CD37, DUSP2, GFRA1, SLA, NCR3, CCL22, SELL, KRT77, LGI2, RASGRP2, ICOS, PDCD1, LTB, FCMR, VPREB3, NPPC, PARP15, LEF1, TNFSF11, CD69, ANKRD46, HSD3B2, PLEKHA2, FCRL3, GJB4, FLRT2, CYP1B1, SOX8, CD22, DDX3Y, HYAL1, TNFRSF9
Column: mbio.01390-25-s0001.xlsx-rs483_RNAseq_Strat_Concodrance-Gene_stable_ID; mbio.01390-25-s0001.xlsx-rs483_RNAseq_Strat_Concodrance-Gene_name

Genes (120): NCR3, DAPP1, BCL2A1, CCR7, RCSD1, CD19, KBTBD8, FADS3, CD53, TNFRSF9, ANKRD33B, NIBAN3, TNFSF11, GPR183, HTR6, RIPOR2, DDX3Y, GRK3, CD22, HYAL1, TNFRSF13C, PLEK, CCR4, SNAPC1, CCDC71L, EIF1AY, CYP1B1, AFF3, RHOH, BANK1, PLEKHF2, CD37, NPPC, CNR2, CR1, VPREB3, CCL22, GP2, PARP15, DCK, KRT77, TMEM154, CD69, FCER2, LTB, SEC14L4, SHISAL2A, P2RX5, FCMR, CCR6, CXCR4, LIMD2, CD1C, TMEM131L, LY86, CD83, SNX22, RFTN1, BACH2, FCRL4, FCRLA, DOK3, CORO1A, ZFY, RASSF2, CCL20, IKZF1, KMO, CD79B, JAK3, FAM167A, RGS1, RBM38, BTK, PTPRC, LAT2, MS4A1, RUBCNL, HVCN1, CD72, SERPINB9, STAP1, GGA2, SOCS1, IL23A, LAPTM5, RASGRP2, SELL, TAGAP, LTA, POU3F1, CTLA4, UBAC1, IRAG2, BLK, IL21R, CD28, SIT1, WSCD2, POU2F2, CNR1, IL22RA2, C3, DUSP2, LEF1, MMP9, PDCD1, WDFY4, PAPLN, BIRC3, MUCL3, CXCR5, RPS4Y1, CCL19, KCNK12, ANKRD46, ITIH3, TREML1, CSTA, TLR10
Column: mbio.01390-25-s0001.xlsx-CRE_DEGs-Unnamed_1

Paper: PMC12345263
